Paper: PMC10316631 (part 1 of 2)
Gene lists read by software from the paper's tables and supplementary files (Rummagene). Names were converted to human gene symbols, whatever the organism studied; row order is not kept.

Column: JCB_202207104_DataS5.xlsx-78384-92_proteinGroups-perseus-Unnamed_3
Caption: be detected in the Rescue C’FLAG IP eluates (quantified in Fig. 8 C and **Data S5**)  shows MS results of anti-FLAG Co-IP; US9 interferes with CLPTM1L–PIG-T association (summarized in Fig. 7 G)  Click here for additional data file
Genes (412): AAGAB, ABCA13, ACTB, ACTG1, ACTN1, ADRM1, AGL, AHNAK, AIP, ALDOA, ALDOC, ANP32A, ANXA1, ANXA2, ARG1, ARHGDIA, ASPH, ATP5F1A, ATP5F1B, ATP5F1C, ATP5IF1, ATP5PO, BAG2, BANF1, BCL6, BTF3, BUD31, CACYBP, CALML5, CALR, CALU, CANX, CAP1, CAPRIN1, CAPZA1, CAPZA2, CAT, CBR1, CBX3, CCDC124, CCT2, CCT3, CCT4, CCT7, CCT8, CD86, CDHR2, CFL1, CHCHD2, CLIC1, CLPTM1, CLPTM1L, CLTB, CLTC, CNBP, CNNM2, CORO1C, COX5A, CPSF6, CRYBG3, CSTB, DCD, DDB1, DDOST, DDX17, DECR1, DLD, DLST, DNAH8, DNAJA1, DNAJA2, DNAJB1, DNAJB11, DNAJC8, DOCK7, DSG1, DSP, DSTN, DUT, EDF1, EEF1B2, EEF1D, EEF1G, EEF2, EIF1, EIF3G, EIF3H, EIF3I, EIF4H, EIF5A, EIF6, ELOB, ELOC, EMC7, EMD, ENO1, EPCAM, ERH, ERP44, ETF1, EWSR1, FABP5, FAM187A, FARSA, FASN, FAU, FBXO22, FGR, FIG4, FKBP1A, FKBP4, FLNA, FSCN1, G3BP1, GAPDH, GATD3, GDI2, GLIPR1, GLRX, GNB2, GOT2, GPRASP1, GRN, GRPEL1, GSTO1, GSTP1, GSTZ1, GTF2I, H4C16, HADHA, HLA-C, HMGA1, HMGB1, HMGB2, HMGN1, HNRNPA1, HNRNPA2B1, HNRNPC, HNRNPD, HNRNPF, HNRNPH1, HNRNPK, HNRNPM, HNRNPU, HSD17B10, HSP90AA1, HSP90AB1, HSP90B1, HSPA1B, HSPA5, HSPA8, HSPA9, HSPB1, HSPD1, HSPE1, IGLL5, IMPDH2, ITGB1, JUP, KLHL22, KPRP, KRT16, KRT17, LAP3, LASP1, LCORL, LCP1, LDHA, LDHB, LETMD1, LGALS1, LGALS4, LRRC59, LSM7, LUC7L2, LYZ, MANF, MAP1A, MAP4, MAPRE1, MAT2A, MCM3, MDH1, MDH2, MIF, MRRF, MTAP, MTG2, MTPN, MYDGF, MYH9, MYL12A, MYL6, NACA, NAP1L1, NAP1L4, NDUFA8, NEDD4L, NONO, NPM1, NSD1, NSUN2, NUCLEOLIN, NUDC, NUDT5, NUP35, OGFOD1, P4HB, PA2G4, PABPC1, PABPC4, PAICS, PARK7, PCBP1, PCBP2, PCMT1, PCNA, PDAP1, PDIA3, PDIA6, PEBP1, PFN1, PFN2, PGK1, PGRMC1, PHKB, PIGT, PIP, PKM, PNP, PPA1, PPIA, PPIB, PPP2R1A, PRDX1, PRDX2, PRDX3, PRDX4, PRDX6, PRKCSH, PSMA5, PSMA6, PSMA7, PSMC1, PSMD2, PSPC1, PTBP1, PTGES2, PTGES3, PTMA, PTMS, PUF60, RACK1, RAN, RBBP4, RBX1, RC3H2, RCN2, RIDA, RPA1, RPL10, RPL10A, RPL11, RPL12, RPL13, RPL13A, RPL14, RPL17, RPL18, RPL18A, RPL21, RPL22L1, RPL23, RPL23A, RPL24, RPL26, RPL27, RPL27A, RPL28, RPL29, RPL30, RPL31, RPL32, RPL34, RPL35, RPL35A, RPL36, RPL37A, RPL38, RPL4, RPL5, RPL6, RPL7, RPL7A, RPL8, RPLP1, RPLP2, RPN1, RPS11, RPS12, RPS13, RPS14, RPS15A, RPS16, RPS18, RPS19, RPS2, RPS20, RPS21, RPS23, RPS24, RPS25, RPS28, RPS29, RPS3, RPS3A, RPS4X, RPS5, RPS6, RPS7, RPS8, RPS9, RPSA, RSPH6A, RTCB, RUVBL1, RUVBL2, S100A11, S100A16, S100A9, SAR1A, SARNP, SBSN, SDF2, SDF2L1, SERBP1, SERF2, SERPINH1, SET, SF1, SF3B6, SFN, SFPQ, SHMT2, SKP1, SNRPD3, SNRPE, SNRPF, SNRPN, SOD1, SP140, SQSTM1, SRP14, SRP9, SRSF1, SRSF11, SRSF2, SRSF3, SSBP1, ST13, STIP1, STOML2, SUB1, SUMO3, SVEP1, SYNCRIP, TBCA, TFCP2, TIMM13, TKT, TMA7, TMSB10, TOMM34, TPD52, TPI1, TPM3, TPM4, TPT1, TRIM21, TRIM28, TRIM4, TRMT112, TUBA1C, TUBB, TUBB6, TUBB8, TUFM, TXN, TXNDC17, TXNDC5, UAP1, UBA1, UBAP2L, UBP1, UBR3, UPP1, UQCC5, UQCRC1, UQCRH, USP47, VAPA, VCP, VDAC1, VDAC2, XPNPEP3, YBX1, YWHAE, YWHAG, YWHAH, YWHAQ, YWHAZ, ZNF548

Column: JCB_202207104_DataS4.xlsx-proteinGroups-Unnamed_3
Caption: C’FLAG IP eluate, confirming that PIG-T precipitates with CLPTM1L (summarized in Table S3 and **Data S4**)  shows MS results of anti-FLAG Co-IP, SDS-PAGE; PIG-T detected at ∼65 kD (summarized in Table S3)  Click here for additional data file
Genes (2139): AAGAB, AAMP, AAR2, AASS, AATF, ABCD1, ABCD3, ABCE1, ABCF1, ABCF2, ABCF3, ABHD16A, ABLIM1, ABR, ACAA2, ACAD11, ACAD8, ACAD9, ACADM, ACADS, ACADSB, ACADVL, ACAT1, ACBD5, ACIN1, ACOT9, ACSL1, ACSL3, ACSL4, ACTB, ACTBL2, ACTG1, ACTL6A, ACTN1, ACTN4, ACTR1A, ACTR1B, ACTR2, ACTR3, ACTR5, ACY1, ADAR, ADARB1, ADRM1, ADSL, AFG2A, AFG2B, AFG3L2, AGFG1, AGK, AGO2, AGPAT5, AGPS, AHCY, AHNAK, AHSA1, AIFM1, AIFM2, AIMP1, AIMP2, AIP, AKAP17A, AKAP8, AKAP8L, ALAS1, ALDH16A1, ALDH18A1, ALDH1B1, ALDH2, ALDH3A2, ALDH4A1, ALDH5A1, ALDH7A1, ALDOA, ALKBH5, ALYREF, AMBRA1, AMOTL2, ANAPC5, ANAPC7, ANGEL1, ANKHD1, ANKRD13A, ANKRD17, ANKRD54, ANKS6, ANKZF1, ANXA1, ANXA11, ANXA7, AP2A2, AP2M1, AP5Z1, APEH, API5, APOBEC3B, APOBEC3D, APOL2, APTX, ARAF, ARCN1, ARFGAP1, ARFGAP2, ARFGAP3, ARG1, ARGLU1, ARHGAP22, ARHGEF18, ARHGEF2, ARHGEF7, ARID3A, ARIH1, ARL6IP4, ARMC6, ARMC8, ARMCX3, ARPC1A, ARPC1B, ARPC2, ASAH1, ASB6, ASCC1, ASCC2, ASCC3, ASH2L, ASNS, ASPH, ASS1, ATAD3A, ATAD3B, ATAD3C, ATG13, ATIC, ATL2, ATL3, ATN1, ATP1A2, ATP1B3, ATP5F1A, ATP5F1B, ATP5F1C, ATP6V0D1, ATP6V0D2, ATP6V1A, ATP6V1B2, ATP6V1H, ATRX, ATXN1L, ATXN2, ATXN2L, AUNIP, AUP1, AURKA, AURKB, AZGP1, BABAM1, BABAM2, BAG3, BAG4, BAG6, BAIAP2, BAIAP2L1, BCCIP, BCKDHA, BCKDHB, BCKDK, BCLAF1, BLMH, BMI1, BMP2K, BMS1, BRAF, BRAT1, BRCC3, BRD9, BRIX1, BRMS1L, BSG, BTAF1, BTBD1, BUB1, BUB3, BUD13, BYSL, BZW2, C1orf174, C2CD2, CACUL1, CALR, CALU, CAMSAP3, CAND1, CANX, CAP1, CAPN1, CAPN2, CAPRIN1, CAPZA1, CAPZA2, CARM1, CARS1, CASC3, CASP14, CASP4, CAT, CAVIN1, CAVIN3, CBX2, CBX4, CBX8, CBY2, CC2D1A, CCAR1, CCAR2, CCDC137, CCDC174, CCDC22, CCDC47, CCDC59, CCDC86, CCDC9, CCN1, CCNB1, CCNB2, CCNE2, CCNK, CCNT1, CCT2, CCT3, CCT4, CCT5, CCT6A, CCT6B, CCT7, CCT8, CD2AP, CD2BP2, CD44, CD68, CDC123, CDC16, CDC20, CDC23, CDC37, CDC37L1, CDC40, CDC5L, CDC6, CDC7, CDC73, CDK1, CDK12, CDK17, CDK2, CDK4, CDK5, CDK5RAP1, CDK5RAP3, CDK7, CDK9, CDKN2AIP, CDR2, CDR2L, CDX2, CELF1, CENATAC, CENPF, CENPU, CENPV, CEP131, CEP43, CEP55, CEP57, CEP72, CEP76, CEP78, CEP83, CEP85, CFAP97, CGAS, CGN, CHAF1B, CHD1, CHD7, CHERP, CHID1, CHMP5, CHST14, CHTF18, CIAO1, CIP2A, CIT, CIZ1, CKAP2, CKAP4, CLASP1, CLASP2, CLASRP, CLEC11A, CLINT1, CLIP1, CLK3, CLP1, CLPB, CLPTM1L, CLPX, CLTA, CLTC, CLTCL1, CMAS, CMSS1, CNN2, CNN3, CNOT10, CNOT2, CNOT4, CNP, COG5, COG6, COG7, COLGALT1, COMMD8, COPA, COPS4, COQ8A, COQ8B, CORO1C, CORO2A, CORO2B, CPAP, CPEB4, CPNE2, CPNE3, CPNE7, CPOX, CPSF2, CPSF3, CPSF6, CPSF7, CPT1A, CPT2, CRAT, CRNKL1, CROCC, CRTAP, CRTC2, CRTC3, CS, CSDE1, CSE1L, CSNK1A1, CSNK1D, CSNK1E, CSNK2A2, CSPP1, CSTF2, CTBP1, CTCF, CTNND1, CTPS1, CTPS2, CTTN, CTTNBP2NL, CTU2, CUL3, CUL4A, CUX1, CWC25, CWF19L1, CXXC1, CYP51A1, CYTH1, DAP3, DARS1, DARS2, DAXX, DAZAP1, DBN1, DBR1, DCAF13, DCAF7, DCD, DCP1A, DCTN2, DDB1, DDOST, DDRGK1, DDX1, DDX10, DDX17, DDX18, DDX19A, DDX19B, DDX20, DDX21, DDX23, DDX28, DDX31, DDX41, DDX42, DDX46, DDX47, DDX49, DDX5, DDX50, DDX51, DDX52, DDX55, DDX56, DDX6, DEF6, DEK, DFFA, DGCR8, DGKA, DGKE, DHCR24, DHODH, DHPS, DHRS7, DHX15, DHX16, DHX29, DHX30, DHX33, DHX36, DHX9, DIAPH1, DICER1, DIMT1, DIS3, DKC1, DLC1, DLD, DLG3, DMAP1, DMRTA2, DNAAF10, DNAAF5, DNAH8, DNAJA1, DNAJA2, DNAJA3, DNAJB1, DNAJB11, DNAJB12, DNAJB4, DNAJB6, DNAJC10, DNAJC11, DNAJC16, DNAJC2, DNAJC21, DNAJC3, DNAJC7, DNM1L, DNM2, DNTTIP2, DPF2, DRG1, DSC1, DSCC1, DSG1, DSN1, DSP, DST, DTL, DUS2, DUS3L, DUSP11, DUSP12, DVL2, DVL3, DYNC1H1, DYNC1I2, DYNC1LI1, DYNC1LI2, DYNC2H1, DYNC2LI1, E2F4, EARS2, EBNA1BP2, ECD, ECI2, ECPAS, ECT2, EDC3, EDC4, EEA1, EED, EEF1B2, EEF1D, EEF1G, EEF2, EEFSEC, EFHD2, EFTUD2, EGR1, EHD1, EHD4, EIF2A, EIF2AK2, EIF2B2, EIF2B3, EIF2B4, EIF2B5, EIF2D, EIF2S1, EIF2S2, EIF3A, EIF3B, EIF3D, EIF3E, EIF3F, EIF3G, EIF3H, EIF3I, EIF3L, EIF3M, EIF4A1, EIF4A2, EIF4A3, EIF4B, EIF4ENIF1, EIF4G1, EIF4G2, EIF4G3, EIF5, EIF5B, ELAVL1, ELK3, ELP1, ELP3, EMD, ENO1, ENTR1, EOGT, EPB41L4B, EPB41L5, EPPK1, EPRS1, ERAL1, ERCC2, ERCC3, ERF, ERGIC1, ERI1, ERICH1, ERLIN1, ERLIN2, ERP44, ESCO2, ESF1, ESRP2, ESS2, ESYT1, ETV3, EWSR1, EXD2, EXOC3, EXOC5, EXOC6, EXOC7, EXOC8, EXOG, EXOSC10, EXOSC7, EXOSC9, EZR, FA2H, FAF2, FAM111A, FAM120A, FAM193A, FAM222B, FAM91A1, FANCF, FARS2, FARSA, FARSB, FASN, FASTK, FASTKD1, FASTKD2, FASTKD3, FASTKD4, FASTKD5, FAU, FBL, FBLL1, FBN1, FBRS, FBRSL1, FBXL6, FBXO22, FBXO28, FBXO30, FBXW11, FDFT1, FECH, FEN1, FH, FIP1L1, FKBP4, FKBP8, FLII, FLOT1, FLOT2, FMR1, FNBP1L, FOSL1, FOXJ2, FOXK1, FOXK2, FOXP1, FOXP4, FOXRED1, FPGS, FRMD4A, FRMD6, FTSJ1, FUBP1, FUBP3, FUS, FXR1, FXR2, FYTTD1, G3BP1, G3BP2, GAK, GALK1, GALNT6, GANAB, GAPDH, GAPVD1, GARS1, GART, GATA4, GATA6, GATAD1, GATAD2A, GATAD2B, GBX2, GCAT, GCDH, GCFC2, GCN1, GEMIN4, GEMIN5, GFPT1, GGA2, GIGYF2, GIPC1, GK2, GKAP1, GLB1, GLE1, GLMN, GLS, GLT8D1, GLUL, GLYCTK, GLYR1, GMDS, GMPPA, GMPPB, GMPS, GNA11, GNAI3, GNAS, GNL1, GNL2, GNL3, GNL3L, GOLGA2, GOLGA3, GOLGA4, GOLGA5, GOLGB1, GOT2, GPATCH2, GPATCH2L, GPATCH4, GPATCH8, GPBP1, GPD2, GPI, GPKOW, GPN1, GPS1, GPS2, GPSM1, GPT2, GRIPAP1, GRN, GRSF1, GRWD1, GSK3B, GSR, GSS, GTF2E1, GTF2F1, GTF2H1, GTF2H4, GTF3C4, GTF3C5, GTPBP1, GTPBP10, GTPBP2, GTPBP4, GTPBP6, GUF1, GUSB, GYS1, H1-10, H1-2, H1-3, H1-4, HABP4, HACL2, HADHA, HADHB, HAT1, HAUS3, HAUS4, HAUS5, HAUS6, HAUS7, HAUS8, HBS1L, HDAC1, HDAC2, HDAC9, HDGF, HDGFL2, HDHD5, HDLBP, HECA, HELLS, HELZ, HEXIM1, HGH1, HGS, HIF1AN, HIVEP2, HK1, HK2, HLA-A, HLA-B, HLA-C, HLA-E, HM13, HMBOX1, HMCES, HMCN2, HMG20A, HMOX2, HNRNPA0, HNRNPA1L3, HNRNPA2B1, HNRNPA3, HNRNPAB, HNRNPC, HNRNPD, HNRNPDL, HNRNPF, HNRNPH1, HNRNPH2, HNRNPH3, HNRNPK, HNRNPL, HNRNPLL, HNRNPM, HNRNPR, HNRNPU, HNRNPUL1, HNRNPUL2, HOMER1, HOMER3, HOMEZ, HOOK2, HOOK3, HOXA5, HOXA7, HOXA9, HOXB4, HOXB9, HP1BP3, HPDL, HPS6, HS2ST1, HSD17B4, HSDL1, HSDL2, HSP90AA1, HSP90AB1, HSPA14, HSPA1L, HSPA4, HSPA5, HSPA6, HSPA8, HSPA9, HSPB1, HSPBP1, HSPD1, IARS1, IARS2, IDH1, IDH2, IDH3A, IDH3B, IDH3G, IFFO2, IFI16, IFIT5, IFRD1, IFRD2, IFT38, IFT54, IFT57, IFT74, IGBP1, IGF2BP2, IGF2BP3, IGHMBP2, IK, IKBIP, IL12B, ILF2, ILF3, ILK, IMMT, IMPDH1, IMPDH2, ING1, INTS10, INTS11, INTS13, INTS14, INTS6, IPO4, IPO5, IPO8, IPPK, IQCB1, IQGAP1, IQSEC1, IRAK1, ISG20L2, ISY1, ITGB1, ITPK1, IVD, IVNS1ABP, JMJD1C, JPH1, JRK, JSRP1, JUN, JUNB, JUND, JUP, KANK2, KARS1, KAT7, KATNA1, KATNAL2, KATNB1, KCNIP3, KDM1B, KEAP1, KHDRBS1, KHNYN, KHSRP, KIAA1586, KIF11, KIF14, KIF1C, KIF20B, KIF22, KIF23, KIF2A, KIF2C, KIF5B, KIFC1, KIFC3, KIN, KLC1, KLC2, KLC3, KLC4, KLF10, KLHDC4, KLHL11, KLHL12, KLHL21, KLHL22, KNOP1, KPLCE, KPNA1, KPNA2, KPNA3, KPNA4, KPNA6, KPNB1, KPRP, KRR1, KRT14, KRT16, KRT17, KRT18, KTN1, KYAT3, L2HGDH, LACTB, LAMB3, LAMC1, LAP3, LARP1, LARP1B, LARP4, LARP4B, LARP7, LARS1, LDHA, LDHB, LEMD2, LEMD3, LENG8, LENG9, LEO1, LETM1, LIG3, LIMA1, LIMCH1, LIPE, LMF2, LMNA, LMO7, LNPK, LONP1, LPCAT1, LPGAT1, LPIN1, LRCH3, LRPPRC, LRRC40, LRRC45, LRRC47, LRRC59, LRRFIP2, LRSAM1, LRTM3, LSG1, LSM11, LSM14A, LSM14B, LTV1, LUC7L, LUC7L2, LUC7L3, LUZP1, LYAR, LYZ, LZTS2, MACF1, MAD1L1, MAEA, MAGED1, MAGED2, MAN1B1, MAP2K2, MAP2K3, MAP2K7, MAP3K20, MAP3K7, MAP4, MAP7, MAP7D1, MAP7D3, MAPK1, MAPK3, MAPKAP1, MARCHF7, MARCKSL1, MARK2, MARK3, MARS1, MARS2, MAT2A, MATR3, MBIP, MBNL1, MBNL2, MBNL3, MCAT, MCCC2, MCM3, MCM4, MCM5, MCM7, ME2, MECOM, MECP2, MED1, MED12, MED14, MED15, MED16, MED17, MED23, MED24, MED26, MED4, MELK, MEPCE, METAP1, METAP2, METTL13, METTL15, METTL16, METTL17, METTL2B, METTL8, MEX3A, MFAP1, MGRN1, MICA, MICU2, MIDEAS, MIGA2, MINK1, MKI67, MKNK1, MKRN1, MLLT1, MLST8, MMUT, MNX1, MOGS, MORF4L1, MOV10, MPI, MPRIP, MRE11, MRI1, MRM1, MRM3, MRPL37, MRPL38, MRPL39, MRPL4, MRPS22, MRPS27, MRPS31, MRPS34, MRPS35, MRPS5, MRPS9, MRS2, MSH2, MSH6, MSI1, MSI2, MSTO1, MTA1, MTA2, MTA3, MTBP, MTDH, MTERF3, MTERF4, MTFMT, MTFR1, MTFR1L, MTFR2, MTG2, MTHFD1, MTHFD1L, MTHFD2, MTMR1, MTMR10, MTMR3, MTO1, MTPAP, MTREX, MUS81, MVK, MVP, MX1, MYBBP1A, MYC, MYH10, MYH11, MYH14, MYH9, MYL6, MYL6B, MYO1B, MYO1C, MYO1E, MYO5A, MYO6, MYO9B, N4BP3, NAA35, NAB1, NACA, NAE1, NAF1, NAMPT, NAP1L1, NAP1L4, NAPG, NARS1, NAT10, NAV3, NCAPD2, NCAPH2, NCBP1, NCBP3, NCDN, NCKIPSD, NCLN, NCOA3, NCOA4, NCOA5, NCOR2, NDC80, NDUFA10, NDUFA9, NDUFS1, NDUFS2, NDUFV1, NEIL1, NEIL2, NELFA, NELFB, NELFCD, NELFE, NEMF, NES, NEU1, NFIA, NFIB, NFIC, NFIX, NFKBIL1, NFS1, NIFK, NKAP, NKAPD1, NLK, NME7, NMT1, NMT2, NOA1, NOC2L, NOC3L, NOC4L, NOCT, NOL10, NOL11, NOL7, NOL9, NOLC1, NOM1, NONO, NOP14, NOP2, NOP53, NOP56, NOP58, NOP9, NPM1, NR2F6, NRF1, NSD3, NSDHL, NSF, NSMCE4A, NSRP1, NSUN2, NSUN3, NSUN4, NSUN5, NSUN6, NT5DC2, NUB1, NUCLEOLIN, NUDC, NUDCD1, NUFIP1, NUFIP2, NUMA1, NUMB, NUP107, NUP210, NUP42, NUP43, NUP50, NUP54, NUP58, NUP62, NUP88, NUP93, NUSAP1, NXF1, OAS3, OAT, OCIAD1, ODF2, OGT, OPA1, OSBPL11, OTUD4, OTULIN, OXA1L, OXCT1, OXSR1, P3H4, P4HA1, P4HA2, P4HB, PAAF1, PABPC4, PABPN1, PAF1, PAICS, PAIP1, PAK1IP1, PAK6, PALS1, PANK4, PARN, PARP1, PARP12, PARP2, PARP4, PARP9, PARS2, PATL1, PATZ1, PAWR, PAX2, PAX9, PAXBP1, PBXIP1, PCBP1, PCBP2, PCBP3, PCBP4, PCCB, PCDHGB6, PCID2, PCK2, PCM1, PCYT1A, PDCD2, PDCD2L, PDCD6IP, PDCD7, PDHA1, PDHB, PDHX, PDIA3, PDK1, PDK3, PDP1, PDPR, PDS5B, PDXDC1, PELO, PEPD, PES1, PEX5, PFAS, PFKFB2, PFKFB3, PFKL, PFKM, PFKP, PGAM5, PGK1, PGM3, PHAX, PHB1, PHB2, PHC2, PHF10, PHF6, PHF8, PHGDH, PHKA2, PHKG2, PI4K2B, PIAS1, PIGT, PIH1D1, PIK3C2A, PINX1, PIP5K1A, PISD, PITX1, PKM, PKN3, PKP2, PKP3, PLAA, PLBD2, PLEC, PLEKHG3, PLEKHH3, PLIN2, PLIN3, PLK1, PLOD1, PLOD3, PLRG1, PMPCA, PNISR, PNPT1, POLB, POLD1, POLD3, POLDIP2, POLL, POLR1C, POLR1G, POLR2A, POLR2M, POLR3C, POP1, POR, POTEJ, PPAN, PPAT, PPFIBP1, PPID, PPIL4, PPM1G, PPOX, PPP1CA, PPP1CB, PPP1CC, PPP1R9A, PPP1R9B, PPP2R1A, PPP2R1B, PPP2R2A, PPP2R3A, PPP2R5E, PPP5C, PPP6C, PPP6R1, PRC1, PRCC, PRDX1, PRDX2, PREB, PRIM2, PRKAA1, PRKCI, PRKCSH, PRKDC, PRKRA, PRMT1, PRMT5, PRORP, PRPF19, PRPF3, PRPF31, PRPF38A, PRPF38B, PRPF39, PRPF4, PRPF6, PRPF8, PRPSAP1, PRPSAP2, PRR12, PRR14L, PRR5, PRRC2A, PRRC2B, PRRC2C, PRSS3, PSIP1, PSMC1, PSMC2, PSMC3, PSMC4, PSMC5, PSMC6, PSMD1, PSMD11, PSMD12, PSMD13, PSMD2, PSMD3, PSMD4, PSMD5, PSMD6, PSMD7, PSMD8, PSPC1, PSRC1, PTBP1, PTBP3, PTCD1, PTCD3, PTDSS1, PTGES2, PTGR3, PTK2, PTPN1, PTPN2, PTPN9, PTPRN2, PTPRZ1, PUF60, PUM1, PUM2, PUM3, PURA, PURB, PUS1, PUS7, PWP1, QARS1, QPCTL, QTRT2, R3HDM1, RAB11FIP2, RABGEF1, RACGAP1, RACK1, RAD17, RAD21, RAD23B, RAE1, RAF1, RAI1, RAI14, RALY, RAN, RANBP10, RANBP2, RANBP9, RANGAP1, RAP1GDS1, RARS1, RARS2, RASSF7, RAVER1, RAVER2, RBBP4, RBBP5, RBBP7, RBFA, RBM10, RBM14, RBM15, RBM17, RBM23, RBM25, RBM26, RBM27, RBM28, RBM39, RBM4, RBM41, RBM42, RBM45, RBM4B, RBM5, RBMS2, RBMX, RBMX2, RBMXL1, RBPJ, RC3H1, RC3H2, RCBTB1, RCC1, RCC1L, RCC2, RCL1, RCN1, RCN2, RCOR1, REPIN1, RETSAT, REXO4, RFC1, RFC2, RFC3, RFC4, RFC5, RHOT2, RIN1, RING1, RINT1, RIOK1, RIOK2, RIOK3, RIOX1, RIOX2, RIPK1, RMND5A, RMP64, RNF126, RNF2, RNF214, RNF41, RNGTT, RNH1, RNMT, RNPS1, RO60, ROCK1, ROCK2, RPA1, RPAP2, RPAP3, RPL10, RPL10A, RPL11, RPL12, RPL13, RPL13A, RPL14, RPL15, RPL17, RPL18, RPL18A, RPL19, RPL21, RPL22, RPL22L1, RPL23, RPL23A, RPL24, RPL27, RPL27A, RPL28, RPL29, RPL3, RPL30, RPL31, RPL32, RPL34, RPL35, RPL35A, RPL36, RPL37A, RPL4, RPL5, RPL6, RPL7, RPL7A, RPL8, RPN1, RPN2, RPP38, RPP40, RPRD1A, RPRD1B, RPS11, RPS12, RPS13, RPS14, RPS15A, RPS16, RPS17, RPS18, RPS19, RPS2, RPS20, RPS21, RPS23, RPS24, RPS25, RPS3, RPS3A, RPS4X, RPS5, RPS6, RPS6KA4, RPS6KB2, RPS7, RPS8, RPS9, RPUSD4, RRM1, RRM2, RRP1, RRP12, RRP1B, RRP7A, RRP9, RRS1, RSAD1, RSF1, RSL1D1, RSRC1, RSRC2, RTCA, RTCB, RTKN, RTN4, RUNX1, RUVBL1, RUVBL2, S100A8, S100A9, S100PBP, SACK1D, SACK1H, SACM1L, SAE1, SAFB, SAMD1, SAMD4A, SAMD4B, SAMHD1, SAMM50, SARM1, SARS1, SARS2, SART1, SART3, SASS6, SAV1, SCAF11, SCAI, SCCPDH, SCFD1, SCFD2, SCLT1, SCYL2, SDAD1, SDE2, SDF4, SDHA, SDSL, SEC13, SEC14L1, SEC16A, SEC23A, SEC23B, SEC24A, SEC24B, SECISBP2, SECISBP2L, SEH1L, SELENOO, SENP1, SENP2, SEPTIN1, SEPTIN10, SEPTIN11, SEPTIN2, SEPTIN3, SEPTIN5, SEPTIN6, SEPTIN7, SEPTIN8, SEPTIN9, SERBP1, SERPINB6, SERPINB8, SERPINE1, SERPINH1, SETD4, SF1, SF3A1, SF3A2, SF3A3, SF3B1, SF3B2, SF3B3, SFPQ, SGPL1, SGTA, SH3GL1, SH3GLB1, SHANK1, SHFL, SHMT2, SIK3, SIPA1L1, SIX4, SKA3, SKI, SLAIN2, SLBP, SLC25A12, SLC25A13, SLC25A24, SLC25A25, SLC25A3, SLC25A5, SLC26A1, SLC27A4, SLC30A9, SLU7, SMAD2, SMAP2, SMARCB1, SMARCD2, SMARCE1, SMC1A, SMC2, SMC3, SMG6, SMG7, SMG9, SMN2, SMPD4, SMTN, SMU1, SMURF1, SMURF2, SNAPC1, SND1, SNRNP200, SNRNP40, SNRNP70, SNW1, SNX1, SNX9, SOX13, SOX8, SPAG1, SPAG16, SPATS2, SPATS2L, SPICE1, SPOUT1, SPRY4, SPTAN1, SPTBN1, SPTBN2, SPTY2D1, SQOR, SQSTM1, SREK1, SRFBP1, SRP14, SRP54, SRP68, SRP72, SRPK1, SRPK2, SRPRA, SRRM1, SRRM2, SRRT, SRSF1, SRSF11, SRSF2, SRSF3, SRSF4, SRSF5, SRSF6, SRSF7, SRSF8, SRSF9, SS18L1, SSB, SSRP1, SSX2IP, ST7, STAT1, STAT3, STAT6, STAU1, STAU2, STIP1, STK10, STK25, STK26, STK3, STK39, STK4, STOML2, STRAP, STRBP, STRN3, STX17, STX18, SUCLA2, SUCLG2, SUGP1, SUGP2, SUGT1, SUN2, SUPT16H, SUPT7L, SUPV3L1, SURF2, SURF6, SUZ12, SWAP70, SYBU, SYNCRIP, SYVN1, TAB1, TAB2, TADA1, TADA2B, TAF15, TAF5L, TAF6, TAF6L, TAF7, TAF8, TAOK1, TAP1, TAP2, TAPBP, TARBP2, TARDBP, TARS1, TARS2, TBC1D10A, TBC1D10B, TBK1, TBKBP1, TBL1XR1, TBL2, TBL3, TCAF1, TCEA1, TCEAL4, TCF12, TCF25, TCHP, TCOF1, TCP1, TDRD3, TDRKH, TEC, TELO2, TENT2, TENT4A, TENT4B, TEPSIN, TERF1, TERF2, TERF2IP, TEX10, TEX264, TFAP4, TFB1M, TFB2M, TFCP2, TFE3, TFEB, TFG, TFIP11, TFRC, TGS1, THNSL1, THOC1, THOC3, THOC5, THOC6, THRAP3, THUMPD3, TIA1, TIAL1, TIGD5, TIMM44, TIMM50, TJP1, TKT, TMCC1, TMEM131, TMEM209, TMEM214, TMEM43, TMLHE, TMOD1, TMOD2, TMOD3, TMPO, TNIP1, TNK1, TNPO1, TNPO2, TNPO3, TNRC6B, TOE1, TOM1, TOMM40, TOMM70, TOP1, TOP1MT, TOP3B, TOR1AIP1, TOR4A, TPD52L2, TPM1, TPM3, TPM4, TPP1, TPR, TRA2A, TRA2B, TRAF2, TRAM1, TRAP1, TRIM21, TRIM25, TRIM26, TRIM27, TRIM28, TRIM3, TRIM32, TRIM4, TRIM56, TRIM72, TRIP11, TRIP12, TRIP4, TRMT1, TRMT10C, TRMT1L, TRMT2A, TRMT44, TRMT6, TRMT61B, TRNAU1AP, TRUB1, TRUB2, TSEN34, TSLIG3A, TSLIG3B, TSLIG3C, TSPYL1, TSR1, TSR3, TTC12, TTC27, TTC31, TTC4, TTLL12, TTN, TUBA1B, TUBA1C, TUBA4A, TUBB, TUBB2A, TUBB2B, TUBB3, TUBB4A, TUBB4B, TUBB8, TUBGCP2, TUBGCP3, TUBGCP4, TUFM, TUFT1, TWF1, TWF2, TWNK, TXLNA, TXLNG, U2AF1, U2AF1L4, U2AF2, U2SURP, UAP1, UAP1L1, UBA5, UBAP1, UBAP2, UBAP2L, UBP1, UBQLN1, UBQLN4, UBR5, UBTF, UBXN4, UBXN6, UCHL5, UCKL1, UFL1, UGDH, UGT8, UIMC1, UMPS, UNC45A, UPF1, UPF2, UPF3B, UPP1, UPRT, UQCRC1, UQCRC2, URGCP, URI1, USP10, USP14, USP30, USP39, USP54, USP7, UTP14A, UTP15, UTP18, UTP3, UTP4, UTP6, VAC14, VARS1, VAT1, VCP, VCPIP1, VDAC1, VDAC2, VDAC3, VEZF1, VPS33A, VPS37A, VPS4A, VPS4B, VPS53, VRK2, VRK3, VWA8, WAC, WARS1, WARS2, WBP2, WDCP, WDR1, WDR18, WDR26, WDR37, WDR43, WDR45, WDR46, WDR5, WDR55, WDR6, WDR74, WDR76, WDR77, WDR91, WNK1, WRNIP1, WTAP, XAB2, XIAP, XPNPEP3, XRCC1, XRCC3, XRCC5, XRCC6, XRN2, YARS1, YARS2, YBX1, YBX3, YLPM1, YME1L1, YTHDC1, YTHDF1, YTHDF2, YTHDF3, ZBTB43, ZBTB7A, ZC2HC1A, ZC3H13, ZC3H14, ZC3H15, ZC3H18, ZC3H4, ZC3H7B, ZC3H8, ZC3HAV1, ZCCHC3, ZCCHC4, ZDHHC23, ZFP36, ZFP36L1, ZFP36L2, ZFP37, ZFP91, ZFR, ZGPAT, ZKSCAN1, ZNF121, ZNF148, ZNF16, ZNF189, ZNF205, ZNF207, ZNF24, ZNF253, ZNF277, ZNF281, ZNF3, ZNF318, ZNF326, ZNF346, ZNF385A, ZNF438, ZNF48, ZNF484, ZNF503, ZNF512, ZNF555, ZNF578, ZNF589, ZNF598, ZNF609, ZNF616, ZNF622, ZNF629, ZNF66, ZNF672, ZNF696, ZNF7, ZNF703, ZNF768, ZNF770, ZNF780B, ZNF787, ZNF800, ZNHIT6, ZRANB2, ZW10, ZWINT, ZYX
